Paper: PMC12165730
Gene lists read by software from the paper's tables and supplementary files (Rummagene). Names were converted to human gene symbols, whatever the organism studied; row order is not kept.

Column: NIHMS2083977-supplement-1-s2_0-S0304383525002617-mmc2.xlsx-Sheet1-Unnamed_2
Genes (28): ARHGEF12 NMB PRKAA1 ALK NEK11 PHKA2 CCL28 VRK3 PASK ANKK1 CDC42BPB CCN2 MET MYCN STK36 SRPK3 NTRK2 TRIM28 MAST2 ADCK5 CMTM4 VEGFA SIK2 EDN3 NTS PRDM16 PRKDC ETV1
